Paper: PMC8785037
Gene lists read by software from the paper's tables and supplementary files (Rummagene). Names were converted to human gene symbols, whatever the organism studied; row order is not kept.

Column: 18_2022_4136_MOESM1_ESM.docx-0-Gen-alias
Caption: Supplementary file1 (DOCX 16 KB)
Genes (6): AQP1 SLC12A2 UBC AQP4 TBP HPRT1
